Paper: PMC5347174
Gene lists read by software from the paper's tables and supplementary files (Rummagene). Names were converted to human gene symbols, whatever the organism studied; row order is not kept.

Column: 12864_2017_Article_3609.nxml--Gene
Caption: list of synonymous mutations in human genes that significantly correlate with 22 human diseases [4**1**]  Pause propensity variation due to sSNPs linked to clinically relevant genetic diseases or traitsCFHR5TERTSLC6A7CARD15TIRAPCFTRCD44APIPIRGMNBS1ERCC1WT1EGFRIL2ABCB1CHRNA4COX6B1COX6CCOX8ANTF3ADORA2APADI2SYNGR1DRD2COMTLPLIRF7
Genes (26): ADORA2A DRD2 CD44 TERT COX6C CFHR5 IRGM CHRNA4 TIRAP LPL CFTR ABCB1 SLC6A7 IRF7 IL2 COX6B1 NOD2 APIP EGFR COX8A ERCC1 WT1 COMT SYNGR1 PADI2 NTF3

Column: 12864_2017_3609_MOESM4_ESM.xls-Sheet1-Gene
Genes (73): AFF2 SHROOM4 JAG1 MAGI2 PLA2G6 VCL MAN2B1 FLNC NTRK1 GLI2 HSD11B2 FSCN2 CCDC40 HSPD1 ABCD1 CABP4 COX20 RAI1 CACNA1H SCN4A COL6A1 RMND1 PRKCG TRMU NEK1 OTOF GPC3 COL5A1 COL4A5 MET PDHX OTOGL MYH14 PRNP SERPINA1 HTRA1 CSF2RA FREM2 SCARB2 FGFR3 GNPTAB FGD1 PCDH19 GLB1 NLRP3 RYR2 IDS SLC2A1 LRIT3 KIFBP PHOX2B FBN1 DMD CAVIN4 SLC37A4 OTOG FBP1 CNGB1 TRIOBP ARSL STRC IQSEC2 CDH23 MRPL44 RYR1 ABCB7 LAMP2 NDUFV1 DIABLO CYP1B1 ZNF469 TREX1 SFTPB
